Paper: PMC12495994
Gene lists read by software from the paper's tables and supplementary files (Rummagene). Names were converted to human gene symbols, whatever the organism studied; row order is not kept.

Column: bbaf518.nxml-Table_7-mRNA
Genes (5): NLRP3, SMAD4, BCL2L11, FOXO1, TLR4

Column: bbaf518.nxml-Table_8-mRNA; bbaf518.nxml-Table_9-mRNA
Genes (5): NLRP3, FOXO1, TLR4, AXL, SMAD4
